Gene lists read by software from the paper's tables and supplementary files (Rummagene). Names were converted to human gene symbols, whatever the organism studied; row order is not kept.

Genes (5): C7, SEMA4D, C4A, CD80, NDUFA2
Column: OMCL2021-6646323.nxml--Unnamed_0
Caption: v7.1 and miRPathDB v1.0 to predict their targets, and the results are shown in **Table 4**  Target genes for irradiation-responsive miRNAs and detailed information about their target genesPOLR3EMAP3K2TMEM167BAGO2RORAMAP4K3FGF7CRCPCASKROCK1HMGA2The genes from Ornithorhynchus anatinus and Sus scrofa are still unknown.

Genes (11): POLR3E, FGF7, AGO2, RORA, CRCP, CASK, ROCK1, MAP4K3, TMEM167B, HMGA2, MAP3K2
Column: OMCL2021-6646323.nxml--Target_gene

Paper: PMC7899774
